Gene lists read by software from the paper's tables and supplementary files (Rummagene). Names were converted to human gene symbols, whatever the organism studied; row order is not kept.

Genes (1246): A2M, AARS1, ABCA5, ABCB1, ABCC1, ABCC2, ABCC3, ABCC4, ABCC5, ABCD3, ABCE1, ABCF1, ACAA2, ACACA, ACACB, ACAT1, ACE, ACE2, ACKR3, ACLY, ACOT7, ACP2, ACSL3, ACTB, ACTC1, ACTN4, ACVR1, ACVR1B, ACVR2A, ACVR2B, ADAM10, ADAM11, ADAM15, ADAM17, ADAM22, ADAM23, ADAM9, ADAMTSL4, ADCY3, ADCY6, ADCY7, ADCY9, ADGRA3, ADGRE2, ADGRF1, ADGRG1, ADGRG2, ADGRG6, ADGRL1, ADGRL2, ADGRL3, ADIPOR1, ADORA2B, ADRB2, AFP, AGK, AGL, AGRN, AHCY, AHCYL2, AHNAK, AHSA1, AIFM1, AK2, ALCAM, ALDH1A3, ALDH3A2, ALDOA, ALPP, AMIGO1, AMIGO2, ANO1, ANO6, ANO9, ANTXR1, ANTXR2, ANXA1, ANXA2, ANXA5, ANXA7, ANXA8L1, AOC1, AOC3, AP1G1, APCDD1, APEX1, APLP2, APMAP, APOA1, APOA4, APOB, APOC3, APOE, APOH, APP, AQP3, ARF3, ARGLU1, ARL6IP4, ASIC1, ASPH, ATP11A, ATP11C, ATP13A3, ATP1A1, ATP1B1, ATP1B2, ATP1B3, ATP2A2, ATP2B1, ATP2B4, ATP5F1A, ATP5F1B, ATP5F1C, ATP5MF, ATP6AP1, ATP6V0A1, ATP7A, ATRN, ATXN10, AXL, BACE2, BCAM, BCAP31, BDKRB2, BMPR1A, BMPR2, BOLA2, BRD4, BSG, BTC, BTN2A1, BTN3A2, BZW1, BZW2, C1orf159, C1orf210, C3, C3orf52, C4A, C4BPA, C5orf15, C9, CA12, CACHD1, CACNA2D1, CACNG6, CAD, CADM1, CADM4, CALR, CAND1, CANX, CAPN1, CASK, CAV1, CBARP, CCDC80, CCT2, CCT3, CCT4, CCT5, CCT6A, CCT7, CCT8, CD109, CD151, CD274, CD276, CD320, CD40, CD44, CD46, CD47, CD55, CD58, CD59, CD63, CD70, CD81, CD82, CD86, CD9, CD99, CD99L2, CDC37, CDC42BPA, CDC50A, CDC50B, CDCP1, CDH1, CDH13, CDH2, CDH3, CDH4, CDH5, CDON, CDSN, CEACAM1, CEACAM5, CELSR1, CELSR2, CEMIP2, CFL1, CKAP5, CKB, CLCA2, CLCN3, CLDND1, CLIC1, CLPTM1, CLSTN1, CLTC, CLU, CNBP, CNIH4, CNN3, CNNM1, CNNM2, CNNM3, CNNM4, CNP, CNPY3, CNTN1, CNTNAP2, COL17A1, COL1A1, COLEC12, COPA, COPB1, COPB2, COPG1, COPG2, COXFA4, CPD, CPNE1, CPNE3, CPT1A, CR2, CRB3, CRIM1, CRISP3, CS, CSE1L, CSF1, CSPG4, CSPG5, CSTB, CTNNA1, CTNNB1, CTNND1, CTPS1, CTXN1, CUL1, CXADR, CXCL16, CXCR4, CYFIP1, CYRIB, DAG1, DARS1, DCBLD1, DCBLD2, DCPH1, DDOST, DDR1, DDX17, DDX39B, DDX46, DENND10, DGCR2, DHCR24, DIP2B, DISP1, DISP2, DKK1, DLK2, DLL1, DMBT1, DNAAF5, DNAJA1, DNAJA2, DNAJB1, DNAJC7, DSC2, DSG2, DSG3, DSG4, DSTN, DUOX1, DYNC1H1, ECE1, ECH1, ECPAS, EDAR, EDIL3, EDNRA, EEF1B2, EEF1D, EEF1G, EEF2, EFNB1, EFNB2, EFNB3, EGFR, EIF1AX, EIF2S2, EIF3A, EIF3CL, EIF3E, EIF3K, EIF3L, EIF4A1, EIF4A3, EIF4B, EIF4G1, EIF4G2, EIF5A, ELFN2, EMB, EMP3, ENO1, ENPEP, ENPP1, ENPP4, ENTPD3, EPB41L1, EPCAM, EPHA1, EPHA2, EPHA3, EPHA4, EPHA5, EPHA7, EPHB1, EPHB2, EPHB3, EPHB4, EPHB6, EPPK1, EPRS1, EPS15, EPS8L2, ERBB2, ERBB3, ERBB4, ERO1A, ERP44, ERVMER34-1, ESYT2, ETFA, EVI2B, EXOC1, EZR, F10, F11R, F2, F2R, F2RL1, F3, F9, FABP5, FAM171A1, FAM171A2, FAM171B, FAM174B, FAM234A, FAM234B, FAS, FASN, FASTKD4, FAT1, FAT2, FAT3, FBLN1, FDFT1, FEN1, FGFBP1, FGFR1, FGFR2, FGFR3, FHL1, FKBP4, FLNA, FLNB, FLRT3, FLT4, FLVCR1, FRAS1, FREM2, FRRS1, FSCN1, FST, FZD1, FZD2, FZD5, FZD6, FZD7, FZD8, GALNT2, GANAB, GAPDH, GAPVD1, GART, GATD3, GBA1, GC, GCN1, GDI2, GFRA1, GGT1, GLG1, GLO1, GLRX3, GLUD1, GNA13, GNAI2, GNAI3, GNB2, GNL2, GOLM1, GOT2, GPC1, GPI, GPM6B, GPNMB, GPR161, GPR39, GPR87, GPRC5A, GSN, GSPT1, GSTP1, GTF2I, H1-2, H2AJ, H2BC18, H3-4, H4C1, HADHA, HBA1, HBG1, HCAR2, HCAR3, HDGF, HEATR3, HEG1, HFE, HGFAC, HLA-A, HLA-B, HLA-C, HLA-F, HLCS, HM13, HMGCS1, HNRNPA1, HNRNPA2B1, HNRNPAB, HNRNPH1, HNRNPK, HNRNPU, HS6ST2, HSP90AA1, HSP90AB1, HSP90B1, HSPA1B, HSPA4, HSPA5, HSPA8, HSPA9, HSPB1, HSPBP1, HSPD1, HSPH1, HUWE1, HYOU1, IARS1, ICAM1, ICAM5, ICOSLG, IDH1, IFNAR1, IFNAR2, IFNGR1, IGDCC4, IGF1R, IGF2R, IGFBP3, IGSF3, IGSF8, IL10RB, IL13RA1, IL15RA, IL17RA, IL17RC, IL1RAP, IL27RA, IL6ST, INSR, IPO4, IPO5, IPO7, IPO9, IQGAP1, IRS4, ITFG1, ITGA1, ITGA2, ITGA3, ITGA4, ITGA5, ITGA6, ITGA7, ITGA8, ITGA9, ITGAV, ITGB1, ITGB3, ITGB4, ITGB5, ITGB6, ITGB8, ITIH2, ITIH4, JAG1, JAG2, JAK1, JAM2, JAM3, KDELR2, KIAA0319L, KIRREL1, KIT, KITLG, KLRG2, KNG1, KPNA2, KPNB1, L1CAM, LAMA3, LAMA4, LAMA5, LAMB1, LAMB3, LAMC1, LAMC2, LAMP1, LAMP2, LANCL1, LARS1, LASP1, LBR, LCP1, LDHA, LDHB, LDLR, LDLRAD3, LEPR, LGALS1, LGALS3, LGR4, LIFR, LINGO1, LIPG, LIPH, LMAN2, LMBRD1, LMBRD2, LMNA, LMNB1, LNPEP, LPAR1, LPL, LRFN1, LRFN3, LRFN4, LRIG3, LRP1, LRP4, LRP5, LRP6, LRP8, LRPPRC, LRRC4B, LRRC59, LRRC8A, LRRC8C, LRRC8D, LRRTM4, LSAMP, LSR, LTA4H, LTBR, LTF, LUC7L, LUC7L2, LUC7L3, LUM, LY75, LYPD3, LYPD6B, LYZ, M6PR, MAP4K4, MARCKS, MARCKSL1, MCAM, MCCC1, MCCC2, MCM3, MCM4, MCM5, MCM6, MCM7, MDH1, MDK, MEGF8, MEGF9, MELTF, MERTK, MET, MFAP3, MFAP3L, MFSD6, MGRN1, MICA, MICB, MIF, MMP14, MMP15, MMS19, MOXD1, MPZL1, MPZL2, MRC2, MSH2, MSMO1, MSN, MST1R, MT-CO2, MT1G, MTAP, MTHFD1, MTPN, MUC16, MUC20, MUC4, MXRA5, MYH9, MYL6B, MYO1B, MYOF, MYORG, NAA15, NAALAD2, NARS1, NCAM1, NCAM2, NCAPG, NCR3LG1, NCSTN, NDRG3, NDST1, NDUFV1, NECTIN1, NECTIN2, NECTIN3, NECTIN4, NEO1, NFASC, NGFR, NHERF1, NIBAN2, NID1, NID2, NLGN1, NLGN2, NME2, NOMO2, NOTCH1, NOTCH2, NOTCH3, NPC1, NPDC1, NPEPPS, NPM1, NPTN, NPTX1, NRCAM, NRG1, NRP1, NRP2, NRXN3, NSUN2, NT5E, NUCKS1, NUCLEOLIN, OCIAD2, OCLN, OGFR, OLA1, OLFML2A, OPA1, ORAI1, ORAI3, OSMR, P2RY1, P2RY2, P4HB, PA2G4, PACC1, PAFAH1B1, PAICS, PANX1, PARM1, PARP1, PC, PCBP1, PCBP2, PCCA, PCCB, PCDH1, PCDH19, PCDH7, PCDH9, PCDHGA11, PCDHGB1, PCDHGB5, PCDHGC3, PCNA, PDCD6IP, PDIA3, PDIA6, PDLIM1, PDS5A, PFAS, PFKP, PFN1, PGAM1, PGAP6, PGD, PGK1, PHB1, PHB2, PHGDH, PIEZO1, PIK3IP1, PITRM1, PKM, PKN2, PKP1, PKP3, PLA2G7, PLAUR, PLCB3, PLD3, PLEC, PLP2, PLPP1, PLPP2, PLPP3, PLS3, PLSCR1, PLTP, PLXDC2, PLXNA1, PLXNA2, PLXNA3, PLXNB1, PLXNB2, PLXND1, PNISR, PODXL, PODXL2, PPA1, PPIA, PPM1G, PPP2CB, PPP2R1A, PPP2R1B, PPP2R2A, PRDX1, PRDX2, PRDX3, PRDX6, PRG4, PRKCSH, PRKDC, PRMT1, PRNP, PROCR, PROM1, PROM2, PRPF40A, PRRT3, PRRT4, PSMG1, PTBP3, PTGES, PTGFRN, PTK7, PTMA, PTPRA, PTPRB, PTPRD, PTPRE, PTPRF, PTPRG, PTPRJ, PTPRK, PTPRM, PTPRS, PTPRU, PTPRZ1, PTTG1IP, PVR, PYGL, PZP, QSOX1, QSOX2, RAB1A, RAB21, RAB3GAP1, RAB5C, RAC1, RACK1, RAN, RANBP1, RARS1, RBBP7, RBM39, RCC2, RCOR3, RECK, RELL1, RFC3, RFTN1, RHOB, RHOG, RNF128, RNF149, RNF150, RNF213, RNF223, RNH1, RNPS1, RO60, ROBO1, ROBO2, ROR1, ROR2, RPIA, RPL10, RPL11, RPL12, RPL13, RPL14, RPL15, RPL17, RPL18, RPL19, RPL22, RPL23, RPL23A, RPL24, RPL27A, RPL29, RPL3, RPL30, RPL34, RPL35, RPL35A, RPL36A, RPL37, RPL4, RPL5, RPL6, RPL7, RPL7A, RPL8, RPLP0, RPLP1, RPLP2, RPN1, RPN2, RPRM, RPS11, RPS12, RPS16, RPS18, RPS19, RPS2, RPS20, RPS23, RPS24, RPS25, RPS26, RPS27, RPS3, RPS3A, RPS4X, RPS5, RPS6, RPS7, RPS8, RPS9, RPSA, RRAS2, RRBP1, RSRC2, RTN4R, RTN4RL2, RYK, S100A10, S100A11, S100A14, S100A16, S100A2, S100A6, S1PR2, SAAL1, SAE1, SBSN, SCAMP3, SCARB1, SCARF2, SCD5, SCN4B, SCRIB, SDC1, SDC2, SDC4, SDK1, SDK2, SEC61A1, SEC62, SEC63, SEMA4B, SEMA4C, SEMA4D, SEMA5A, SEMA6A, SEMA6B, SEMA6D, SERBP1, SERINC1, SERINC3, SERINC5, SERPINA7, SERPINB2, SERPINB5, SERPINB6, SERPINC1, SERPINE1, SERPINF1, SERPINF2, SERPINH1, SETSIP, SEZ6L2, SF1, SF3B1, SFN, SFXN1, SH3BP4, SHBG, SHMT2, SIGIRR, SIRPA, SLAMF7, SLC11A2, SLC12A2, SLC12A4, SLC12A6, SLC12A7, SLC12A9, SLC16A1, SLC16A2, SLC19A1, SLC19A2, SLC1A1, SLC1A3, SLC1A4, SLC1A5, SLC20A1, SLC20A2, SLC22A23, SLC22A4, SLC22A5, SLC23A2, SLC25A1, SLC25A10, SLC25A20, SLC25A3, SLC25A4, SLC25A5, SLC26A2, SLC26A6, SLC29A1, SLC29A2, SLC2A1, SLC2A12, SLC2A3, SLC30A1, SLC31A1, SLC35B2, SLC35F2, SLC38A1, SLC38A2, SLC38A3, SLC38A5, SLC38A9, SLC39A10, SLC39A14, SLC39A6, SLC3A2, SLC43A1, SLC43A2, SLC43A3, SLC44A1, SLC44A2, SLC44A3, SLC44A5, SLC45A4, SLC46A1, SLC4A11, SLC4A2, SLC4A4, SLC4A7, SLC52A2, SLC52A3, SLC5A3, SLC5A6, SLC6A11, SLC6A15, SLC6A2, SLC6A6, SLC6A8, SLC6A9, SLC7A1, SLC7A11, SLC7A2, SLC7A5, SLC7A6, SLC9A1, SLC9A6, SLC9A7, SLCO2A1, SLCO3A1, SLCO4A1, SLIT2, SLITRK5, SLITRK6, SMAGP, SMO, SMOC1, SMPDL3B, SND1, SNX27, SORCS2, SORL1, SORT1, SP100, SPINT1, SPINT2, SPPL2A, SPPL2B, SREK1, SRP68, SRPRB, SRRM1, SRRT, SRSF11, SRSF2, SRSF3, SRSF7, SSR1, SSR3, SSRP1, SSTR2, ST13, ST14, STEAP3, STEAP4, STIP1, STRA6, STRAP, STT3A, STXBP3, SUB1, SUPT16H, SURF4, SUSD5, SV2A, SYP, SYPL1, TACSTD2, TAGLN2, TARDBP, TARS1, TBCB, TBXA2R, TCOF1, TCP1, TECR, TENM3, TENM4, TES, TF, TFRC, TGFBI, TGFBR1, TGFBR2, TGFBR3, TGOLN2, THBD, THBS1, THOP1, THSD1, THSD4, TIMM50, TINAGL1, TKT, TLN1, TLR2, TLR5, TMC6, TMC7, TMEM117, TMEM123, TMEM132A, TMEM132E, TMEM154, TMEM178B, TMEM179B, TMEM184B, TMEM237, TMEM248, TMEM25, TMEM51, TMEM63A, TMEM63B, TMEM63C, TMEM67, TMEM87A, TMEM9, TMEM94, TMOD2, TMPO, TMPRSS11E, TMPRSS4, TNC, TNFRSF10A, TNFRSF10B, TNFRSF10D, TNFRSF1A, TNFRSF21, TNPO1, TNPO2, TNPO3, TOMM20, TOMM40, TPBG, TPI1, TPM3, TPRA1, TRAF2, TRAP1, TREML2, TRIM28, TSPAN1, TSPAN14, TSPAN15, TSPAN18, TSPAN2, TSPAN3, TSPAN31, TSPAN33, TSPAN4, TSPAN6, TSPAN7, TSPAN9, TSPO, TTYH2, TTYH3, TUBA1B, TUBA1C, TUBA4A, TUBB, TUBB4B, TUFM, TXLNA, TXN, TXNDC5, TYRO3, UBA1, UBA2, UBAP2L, UBC, UBE2NL, UBR4, UCHL1, ULBP1, ULBP2, ULBP3, UNC45A, UNC5B, UNC5C, UQCRC2, USP5, USP9X, VAMP2, VAMP8, VARS1, VASN, VCL, VCP, VDAC1, VDAC2, VDAC3, VIPR1, VLDLR, VPS26A, VPS35, VPS53, VSIG10, VSIR, VTCN1, VTN, WARS1, WLS, WNT5A, XK, XPO1, XPO5, XPO7, XRCC6, YES1, YIPF5, YWHAB, YWHAE, YWHAG, YWHAH, YWHAQ, YWHAZ, ZC3HAV1
Column: mmc9.xlsx-Plotter-Gene_Symbol; mmc9.xlsx-Data-Unnamed_2
Caption: independent single guide RNAs (sgRNAs) targeting GOPC, using TMT-based MS (Figures 7A and 7B; **Table S8**)  Table S8. Analysis of the Plasma Membrane Proteome in GOPC-Knockout Cells, Related to Figure 7The “Plotter” worksheet generates graphs comparing relative protein abundance in wild type (WT) and GOPC-knockout HaCaT cells. The “Data” worksheet shows normalized data for all proteins quantified and includes Gene Ontology annotations. The TMT reagents used to label samples are detailed in the “TMT labelling” worksheet. The overall number of proteins and peptides quantified in the experiment are included in the “MS Quantification” worksheet

Genes (360): A2M, ABCC1, ABCC4, ACP1, ACTB, ACTBL2, ACTL6A, ACTN4, ADAM10, ADAM17, ADAM9, ADCY9, ADRM1, ADSS2, AHNAK, AK1, AKR1A1, AKR1B1, ALCAM, ANK3, ANO1, ANXA1, ANXA3, ANXA4, ANXA5, ANXA8, APOB, ARHGAP1, ARPC2, ATP13A3, ATP1A1, ATP1B3, ATP5F1A, ATP5F1B, ATP5PO, ATP6V1B2, ATP6V1E1, ATP6V1G1, ATRN, ATXN10, B2M, BAG3, BCAM, BLVRB, C1QBP, CA2, CALM1, CALR, CAP1, CAPN1, CAPN2, CAPNS1, CAPZA1, CAPZA2, CBR1, CCDC124, CCT3, CD109, CD151, CD2AP, CD320, CD47, CD59, CD82, CD9, CDC42, CDC50A, CDCP1, CDH1, CDH3, CELSR2, CFL1, CIP2A, CKAP4, CLIC1, CLIC4, CLNS1A, CLTC, CNNM4, CNOT12, CNPY2, COL6A1, COPA, COPB1, CPD, CPNE3, CRIM1, CRK, CSK, CSTB, CTNNB1, CTSB, CUL5, CXADR, DAG1, DDB1, DGKA, DLST, DNAJC9, DSG2, DSG3, DST, DUOX1, DYNLL1, EEF2, EFNB1, EFNB2, EGFR, EHD1, EHD2, EHD4, EIF5, ENO1, EPCAM, EPHA4, EPHB3, EPHB4, EPS15, EPS8L2, ERLIN2, ERP29, ERP44, EZR, F11R, F3, FAM234A, FASN, FAT1, FAT2, FAU, FEN1, FGFBP1, FKBP1A, FLVCR1, FZD1, G3BP1, GAPDH, GNAI3, GNB1L, GNB2, GNG12, GOLPH3, GOT2, GPC1, GPI, GSTP1, H4C1, HDGF, HDLBP, HLA-A, HMGB1, HMGB2, HMGCS1, HMOX2, HNRNPM, HNRNPU, HSD17B10, HSD17B12, HSP90AB1, HSP90B1, HSPA5, HSPA8, HSPB1, HSPD1, HSPH1, HYOU1, ICAM1, IDE, IFNGR1, IGF1R, IGF2R, IGSF3, IK, IL1RAP, IQGAP1, ISG15, ITCH, ITGA2, ITGA3, ITGA5, ITGB1, ITGB5, ITGB6, JAG1, KLK10, LAMB3, LAMC1, LAMP1, LANCL1, LANCL2, LGALS1, LGALS3, LIN7C, LNPEP, LRP1, LRRC8A, LRRC8C, LRRC8D, LRRC8E, LYPD3, M6PR, MACF1, MANF, MAP4, MARCKS, MARCKSL1, MDH2, MELTF, MET, MIF, MMP14, MPZL2, MSN, MTDH, MYH9, MYO6, NAMPT, NDRG1, NECTIN1, NECTIN2, NECTIN4, NEDD4, NENF, NHERF1, NLN, NOTCH2, NPC1, NRP1, NUCB1, NUCLEOLIN, P4HB, PAK2, PANX1, PARK7, PAWR, PCDH1, PCDHGB5, PCDHGC3, PDCD6IP, PDIA3, PDIA4, PDS5A, PHB1, PHB2, PIEZO1, PKM, PKP2, PLAUR, PLXNA1, PLXNA2, PLXNB2, PMPCA, PNN, POP1, PPIA, PPIL2, PPP1CA, PPP4C, PRDX1, PRDX4, PRDX6, PROCR, PROM2, PTGFRN, PZP, RAB14, RAB21, RBMX, RCC2, RDX, RNF223, RNPEP, ROR1, RPS27A, RPS3, RPSA, RS1, S100A10, S100A11, S100A13, S100A14, S100A16, S100A6, SAAL1, SCFD1, SDC1, SDCBP2, SDHB, SEMA4B, SERBP1, SERPINB1, SERPINB2, SERPINB5, SERPINB6, SFN, SH3BGRL, SLC12A7, SLC16A1, SLC1A4, SLC1A5, SLC20A1, SLC20A2, SLC23A2, SLC25A11, SLC25A13, SLC25A4, SLC25A5, SLC2A1, SLC30A1, SLC30A5, SLC38A1, SLC38A2, SLC39A10, SLC3A2, SLC43A3, SLC4A2, SLC5A6, SLC7A1, SLC7A5, SLC9A1, SMURF2, SNX5, SNX9, SOD1, SORD, SORL1, SPINT1, ST14, SUCLG1, SUCLG2, SUMO1, TACSTD2, TAX1BP3, TFRC, TGFBI, THBD, THBS1, TICAM2, TIMM8B, TLN1, TMED1, TMED10, TMEM154, TMEM51, TPBG, TPT1, TSPAN14, TSPAN15, TUBB4B, TXLNA, ULBP3, USH2A, VAPA, VDAC1, WDR1, XRCC5, YARS1, YWHAH, YWHAZ, ZYX
Column: mmc8.xlsx-Quantified_in_both_-_PM_filter-Unnamed_0
Caption: stated times and processed for quantitative proteomic analysis. Data shown in Tables S1 and **S7**  Table S7. Comparative Analysis of Whole-Cell Protein and Plasma Membrane Protein Changes Caused by HSV-1 Infection, Related to Figures 1 and 6Comparative analysis of data from whole cell proteomics and plasma membrane proteomics at 6 hpi. The “Plotter” worksheet generates graphs comparing protein fold changes for each experiment. Proteins quantified in either experiment are shown in the “WCL and PMP combined” worksheet. Whole cell protein and plasma membrane protein changes can be compared in the “Quantified in both” worksheet. Proteins downregulated > 1.5-fold by HSV-1 infection are included in either of the two “Downregulated” worksheets, depending on whether they were downregulated in both whole cell and plasma membrane experiments or in plasma membrane proteomics alone

Genes (18): ATRN, CRIM1, FAM162A, FGFBP1, KLK10, LRRC8E, MET, MKI67, MT2A, NECTIN1, PRKDC, RNF149, SDC1, SEMA4B, SLC20A1, SPINT1, THBS1, TRIM33
Column: mmc8.xlsx-Downregulated_in_WCL_and_PMP-Unnamed_0

Genes (548): A2M, AATF, ABCE1, ABRACL, ACAA2, ACAT1, ACO1, ACO2, ACSL3, ACTB, ACTBL2, ACTN4, ACTR1A, ACTR2, ACTR3, ADAM9, ADH5, ADIRF, ADK, ADRM1, ADSS2, AGPS, AHCY, AIP, AK1, AK4, AKR1B1, AKR1C3, ALDH1A3, ALDH1B1, ALDH7A1, ALDH9A1, ALDOC, ANK3, ANP32A, ANXA3, ANXA4, ANXA5, ANXA8, AP1B1, APEH, APEX1, APOB, APRT, ARCN1, ARF4, ARHGAP1, ARHGDIA, ARPC1B, ARPC2, ARPC3, ARPC5, ASCC2, ASS1, ATIC, ATP13A3, ATP5F1B, ATP5F1D, ATP5ME, ATP5MG, ATP5PD, ATP5PO, ATP6V1B2, ATP6V1E1, ATP6V1G1, B2M, BAG2, BAG3, BANF1, BDH1, BLVRA, BLVRB, BTF3L4, BZW2, C12orf57, CALR, CAP1, CAPG, CAPN1, CAPN2, CAPNS1, CAVIN1, CD82, CDC42, CDC50A, CDC5L, CDCP1, CEBPZ, CEP170, CHCHD3, CHCHD6, CHERP, CHORDC1, CIRBP, CISD2, CKMT1A, CLIC1, CLIC4, CLNS1A, CLTC, CMPK1, CNDP2, CNN2, CNPY2, COA3, COG1, COL6A1, COLGALT1, COMMD3, COPA, COPB1, COPG1, COPS3, COX17, COX4I1, COX5A, COX7A2, CPNE3, CRIP2, CRK, CS, CSRP1, CSTB, CTNNB1, CTSB, CYC1, CYRIB, DAG1, DCPH1, DCUN1D1, DDT, DDX23, DDX27, DDX39A, DDX42, DDX46, DENR, DGKA, DKC1, DLAT, DLD, DLST, DNAJA1, DNAJB6, DPCD, DPYSL2, DUOX1, DYNLRB1, ECH1, ECHS1, ECPAS, EFHD2, EFNB2, EHD1, EHD2, EHD4, EIF2AK2, EIF2B5, EIF2D, EIF2S1, EIF2S2, EIF2S3, EIF4B, EIF4G2, EIF5, ELOB, ELOC, ELP1, EMG1, ENOPH1, EPS8L2, ERLIN2, ERP29, ESD, ETFA, ETFB, ETHE1, EZR, FABP5, FAH, FAR1, FASTKD5, FAT1, FBL, FEN1, FIS1, FKBP1A, FKBP2, FKBP3, FKBP4, FN3KRP, FSCN1, FTSJ3, FUBP1, FUBP3, G3BP1, G3BP2, GAPDH, GBE1, GCN1, GEMIN7, GFM1, GLRX3, GLS, GLTP, GLUD1, GMFB, GNAI3, GNB2, GNG12, GOLGB1, GOT1, GOT2, GPI, GPX1, GRHPR, GRSF1, GSS, GSTO1, GSTP1, GTF2F1, H1-2, H1-3, H1-4, H1-5, HDGF, HDLBP, HEBP2, HIBADH, HLA-A, HMGB1, HMGB2, HNRNPA0, HNRNPH2, HP1BP3, HPRT1, HSD17B4, HSP90B1, HSPA4L, HSPB1, HSPD1, HSPE1, HTT, HYOU1, IARS2, IDE, IDH1, IGBP1, IGF2BP3, IMMT, IPO7, IPO9, IQGAP1, JPT1, JUNB, KCTD12, KIF5B, KPNA6, KPNB1, LAD1, LAMB3, LAMTOR5, LASP1, LGALS1, LMNA, LMNB2, LRPPRC, LRRC47, LRRC59, LRRC8A, LRRC8D, LSM3, LSM8, LYAR, LYPLA2, MACF1, MACROH2A2, MANF, MAPK1, MAPRE1, MARCKS, MCM2, MCM6, MCM7, MDH2, MIX23, MMP14, MRPL1, MRPL12, MRPL15, MRPL49, MRPS14, MSN, MT-CO2, MTA2, MVP, NAMPT, NANS, NAPA, NARS1, NASP, NCAPD2, NCAPG, NDRG1, NDUFA12, NDUFA5, NDUFA8, NDUFS6, NDUFV2, NEDD8, NENF, NIFK, NIT2, NLN, NOM1, NOP56, NOP58, NPC2, NPEPPS, NSUN2, NUCKS1, NUDCD2, NUDT5, NUP62, OAT, OGDH, OLA1, OSBP, OSGEP, OTUB1, OXCT1, OXSR1, P4HB, PA2G4, PAFAH1B1, PAK2, PARP4, PCDH1, PCK2, PCNP, PDCD5, PDIA3, PDIA4, PDIA5, PDLIM1, PDLIM5, PDS5A, PEBP1, PFDN1, PFDN4, PFDN5, PFDN6, PGAM1, PGK1, PGLS, PGM1, PGM2, PHB1, PHB2, PHGDH, PKP2, PLAA, PLAUR, PMPCA, PMPCB, PMVK, PNN, PNP, PNPT1, PPIB, PPID, PPIH, PPP1CA, PPP1CB, PPP3R1, PPP5C, PRDX4, PREP, PRMT5, PROM2, PRP4K, PSAT1, PSMA2, PSMA4, PSMA5, PSMA6, PSMA7, PSMB1, PSMB3, PSMB5, PSMB6, PSMC1, PSMC2, PSMC3, PSMC4, PSMC6, PSMD3, PSMD6, PSMD8, PTGES, PTMS, PTRH2, PURA, PUS7, PWP2, PYCR2, PYGB, PYGO2, PYM1, PZP, RAB1B, RAB7A, RABGGTB, RAD23B, RBM12, RBM27, RBM28, RDX, RIDA, RMND1, RNPEP, ROR1, RPA1, RPL29, RPLP1, RPS15, RRP7A, RRS1, RSL1D1, RTRAF, S100A10, S100A11, S100A13, S100A14, S100A16, S100A2, S100A6, SAAL1, SAR1B, SARNP, SBDS, SCFD1, SDCBP2, SDHB, SEC23B, SEC24A, SEC61G, SERPINB1, SERPINB5, SERPINB6, SF3B6, SFPQ, SGTA, SH3BGRL, SH3BGRL3, SH3GL1, SLC25A1, SLC43A3, SLK, SLTM, SMC1A, SMNDC1, SNCG, SNU13, SNW1, SNX9, SOD1, SON, SORD, SPAG7, SPR, SPTBN1, SQOR, SRM, SRP9, SRRM2, SSB, SSRP1, STMN1, SUB1, SUCLG2, SYAP1, TACC2, TALDO1, TARDBP, TARS1, TAX1BP3, TBCA, TBK1, TGFBI, THOC2, TIMM44, TIMM8A, TKFC, TLN1, TMED2, TMEM109, TMEM51, TMOD3, TMX1, TOMM22, TOMM34, TOMM70, TPM4, TPP2, TPR, TPT1, TRIM16, TRIM25, TRIP4, TRMT10C, TTC1, TUBA1B, TUBB, TUBB3, TUBB6, TWF1, TXN2, TXNDC17, UBA2, UBE2K, UBE2N, UFM1, UGDH, UQCRB, UQCRC1, UQCRC2, UQCRFS1, UQCRH, UROD, USP39, UTP3, VARS1, VDAC1, VPS18, VPS35, VTI1B, WDR3, WDR5, WDR77, XPO7, XPOT, XRCC5, XRCC6, YARS1, YWHAZ, ZC3H15, ZYX
Column: mmc8.xlsx-Downregulated_in_PMP_only-Unnamed_0

Genes (928): ABCA12, ABCC3, ABCC5, ABCF1, ABCF2, ABCF3, ABI1, ABLIM3, ACACA, ACACB, ACADM, ACADVL, ACIN1, ACLY, ACOT7, ACOT9, ACSL1, ACSL4, ACTA1, ACTG1, ACTN1, ACVR2A, ACY1, ADAM15, ADAM8, ADAR, ADGRE2, ADGRG1, ADGRG6, ADGRL2, ADRB2, ADSS1, AGAP3, AGRN, AHNAK2, AIFM1, AIMP1, AK2, AK3, AKAP8L, AKR1C1, ALDH18A1, ALDH3A2, ALDOA, ALOX15B, AMIGO2, AMOT, ANAPC7, ANKHD1, ANKRD17, ANO4, ANO6, ANP32B, ANP32E, ANPEP, ANTXR1, ANXA11, ANXA2, ANXA7, AOC1, AP2A2, AP2B1, API5, APMAP, APOC3, APP, APPBP2, AREG, ARF1, ARFGAP2, ARG1, ARL1, ARL10, ARMC9, ARPC4, ASNS, ASPH, ATG3, ATP1B1, ATP2A2, ATP2B4, ATP5MK, ATP5PF, ATP6V1A, ATP6V1H, ATRX, ATXN2L, AXL, AZGP1, B4GALT5, BACE2, BAG6, BAIAP2, BAX, BAZ1A, BAZ1B, BCAP31, BCCIP, BCLAF1, BMPR1A, BMPR2, BOP1, BPNT1, BRCC3, BSG, BTF3, BTN2A1, BUB3, BZW1, C19orf33, C1orf210, C1orf35, C3orf52, C5, C8orf33, CACHD1, CADM1, CADM4, CALD1, CALML5, CALU, CAMK2D, CANX, CAPRIN1, CARM1, CARS1, CAST, CAVIN2, CBARP, CCAR2, CCDC158, CCDC43, CCDC47, CCDC82, CD274, CD276, CD44, CD46, CD55, CD58, CD63, CD70, CD99L2, CDC50B, CDH13, CDH2, CDH4, CDK5, CDK9, CDKN2A, CDSN, CEACAM1, CEBPD, CELSR1, CEMIP2, CHD1, CHD1L, CHD4, CHEK1, CHTOP, CIAPIN1, CKAP5, CKB, CLCA2, CLDND1, CLINT1, CLPB, CNN3, CNOT1, CNTN1, COL17A1, COPB2, COPS4, COPZ1, COQ8A, CORO1C, CPSF6, CSDE1, CSE1L, CSNK2A3, CSTA, CSTF2, CTBP1, CTBP2, CTNNA1, CTNNA2, CTNND1, CTSD, CTTN, CUL3, CUL4B, CXCL16, DAP3, DARS1, DAZAP1, DBNL, DCBLD1, DCBLD2, DCD, DCTN1, DCTN2, DDI2, DDOST, DDR1, DDX21, DDX39B, DDX3X, DDX54, DECR1, DFFA, DHCR24, DHRS7, DHX30, DHX36, DIAPH1, DNAH8, DNAJA3, DNAJB1, DNAJC11, DNAJC19, DNAJC2, DNM1L, DNPH1, DPF2, DPP3, DPP9, DPYSL5, DSC1, DSC2, DSC3, DSG1, DSP, DUT, DYNC1I2, EBF2, ECE1, ECI2, EDAR, EDF1, EDIL3, EED, EEF1D, EEF1E1, EEF1G, EFNB3, EFTUD2, EIF1, EIF2A, EIF2B3, EIF3B, EIF3C, EIF3D, EIF3K, EIF4E, EIF4E2, EIF4G1, EIF4H, EIF5A, ELAVL1, ELP2, EMB, EMC1, EML2, ENTPD3, EPHA1, EPHB2, ERBB2, ERBB3, ESYT1, ETF1, EVI2B, EXOSC10, EXOSC2, EXOSC3, EXOSC4, EXOSC9, F9, FAM120A, FAM234B, FANCD2, FAS, FBXO22, FDPS, FGFR2, FH, FKBP5, FLII, FLNA, FLNB, FLRT2, FLRT3, FN1, FST, FXR1, FZD2, FZD6, FZD7, G6PD, GANAB, GAR1, GATM, GCLM, GET4, GFPT1, GGT1, GLDC, GLG1, GLMN, GLO1, GMDS, GMPS, GNB1, GNL3, GOPC, GORASP2, GPHN, GPN1, GPR39, GPR87, GSPT1, GSR, GSTK1, GTF2I, GTF3C5, GUK1, GYS1, H2AC14, H2AC6, H2AZ2, H2BC14, H2BC21, H3C15, HADH, HADHB, HAGH, HARS1, HAX1, HCFC1, HDDC3, HDGFL2, HDHD5, HECW2, HIGD1A, HK1, HLA-A, HLA-B, HLA-C, HLA-F, HLA-G, HNRNPA1, HNRNPC, HNRNPD, HNRNPDL, HNRNPH3, HNRNPK, HNRNPLL, HNRNPUL1, HSDL2, HSP90AA1, HSPA6, HSPBP1, HUWE1, ICAM5, ICOSLG, IDH2, IDI1, IFI16, IFNAR1, IFNAR2, IGF2BP1, IGF2BP2, IGSF8, IKBKG, IL10RB, IL15RA, IL17RA, IL18R1, IL6ST, IL7R, ILF3, IMPA1, IMPDH1, INSR, IPO4, IPO5, IRS4, ISOC2, ISYNA1, ITGA1, ITGA6, ITGAV, ITGB4, ITGB8, JUP, KARS1, KAT7, KCTD6, KDELR1, KDM1A, KHDRBS1, KIAA0319L, KIRREL1, KITLG, KLC1, KRR1, KRT1, KRT18, KRT2, KRTCAP2, KTN1, KYAT3, KYNU, L1CAM, LAMA3, LAMC2, LAP3, LARP4, LAS1L, LDHA, LDLR, LEO1, LGR4, LIMA1, LIPG, LONP1, LRBA, LRP6, LRP8, LRRFIP1, LSM12, LSM5, LTA4H, LTB4R, LTBR, LYPLAL1, LYZ, MACROH2A1, MAGED1, MAGED2, MAGI1, MAL2, MAP2K1, MAPK1IP1L, MAPKAP1, MAT2B, MCAM, MCM3, MCMBP, MDH1, MDK, ME2, MEGF9, METAP2, METTL17, MGST1, MICB, MMS19, MPI, MPP1, MPST, MPZL1, MRPL11, MRPS11, MRPS27, MSH6, MSI2, MST1R, MT-CO3, MT-CYB, MTA1, MTAP, MTHFD2, MTX2, MUC1, MUC16, MYBBP1A, MYH10, MYH14, MYL12A, MYLK, MYO1B, MYO1C, MYOD1, MYOF, MYORG, NAA10, NACA, NAF1, NAP1L1, NAP1L4, NAT10, NAXE, NCAM1, NCKAP1, NCLN, NCSTN, NDC1, NDUFA13, NDUFB1, NDUFB10, NDUFB4, NDUFS1, NDUFS2, NDUFS7, NDUFV1, NECTIN2, NEDD4L, NEFM, NFU1, NFX1, NGFR, NHLRC2, NIBAN2, NIT1, NKRF, NME1, NMT1, NNMT, NOLC1, NOMO2, NONO, NOP2, NOTCH1, NPDC1, NPTN, NQO1, NRDC, NRG1, NRP2, NSFL1C, NT5DC2, NT5E, NUDT16L1, NUP210, NUP214, NUP35, NUP50, NUP54, NUP98, OCLN, ODR4, OGT, OLR1, ORC5, OSMR, OSTC, P4HA1, PABPC4, PABPN1, PACC1, PAF1, PAICS, PALLD, PATZ1, PBRM1, PCBP2, PCCB, PCDH7, PCLAF, PCMT1, PDCD1LG2, PDCD4, PDCD6, PDE12, PDHA1, PDHB, PDIA6, PDK3, PEPD, PES1, PEX11B, PFKFB3, PFKM, PFN2, PGAM5, PGD, PGRMC2, PHC2, PHPT1, PICALM, PIP4P1, PITHD1, PITPNB, PITRM1, PKP1, PKP3, PLAU, PLCB3, PLEC, PLIN3, PLOD2, PLVAP, PLXDC2, PLXNB1, PMM2, PODXL, POLR2J3, PPA2, PPME1, PPP1R8, PPP2CA, PPP2R2A, PPP4R3A, PPP6C, PPP6R3, PRDX3, PRDX5, PRKAG1, PRMT1, PRMT3, PRMT6, PRNP, PRPF4, PRPF40A, PRPF6, PRPS2, PRPSAP1, PRPSAP2, PRRC1, PRRC2A, PRRC2C, PRSS8, PSAP, PSMA1, PSMA3, PSMD1, PSMD11, PSMD12, PSMD5, PSME3, PSMG1, PTBP1, PTER, PTGES3, PTK2, PTK7, PTMA, PTPA, PTPRA, PTPRB, PTPRF, PTPRG, PTPRJ, PTPRK, PTPRM, PTPRS, PTPRU, PTPRZ1, PUF60, PUM1, PUS1, PVR, PXN, PYCR1, PYGL, QKI, QSOX1, QTRT1, RAB11B, RAB2A, RAB5A, RAC1, RAD50, RALGPS2, RALY, RANBP1, RAP1GDS1, RBBP4, RBM14, RBM15, RBM22, RBM25, RBM39, RBM8A, RCC1, RCN1, RCN2, RELL1, RETSAT, RFC1, RFC2, RFC4, RFC5, RIF1, RIOK2, RIOX2, RMDN1, RNF126, RNF40, RNF5, RNPS1, RO60, ROBO1, RPE, RPL17, RPN2, RPP30, RPS20, RPS24, RPS27L, RPS29, RRBP1, RRM2, RRP12, RRP1B, RSF1, RTCA, RTN3, S100A4, S100A8, S100A9, SAFB, SAMHD1, SBSN, SCAF11, SCAMP3, SCARB1, SCARB2, SCP2, SCRIB, SCRN1, SDC4, SDHA, SEC11A, SEC13, SEC31A, SEMA4D, SEPTIN11, SEPTIN7, SEPTIN9, SERPINA1, SERPINB12, SET, SF1, SHC1, SHMT2, SIAH1, SIRPA, SLC12A2, SLC12A4, SLC12A6, SLC16A3, SLC19A1, SLC1A3, SLC25A10, SLC25A3, SLC26A2, SLC29A1, SLC38A5, SLC39A14, SLC39A6, SLC3A2, SLC44A2, SLC46A1, SLC4A11, SLC4A7, SLC52A2, SLC5A3, SLC6A11, SLC6A8, SLC6A9, SLC7A11, SLC7A6, SLCO2A1, SLCO3A1, SLCO4A1, SLIRP, SLITRK6, SMAGP, SMAP1, SMARCA1, SMARCC2, SMARCE1, SNRNP70, SNRPB, SNRPD3, SNRPG, SNX1, SNX13, SNX2, SNX3, SPAG9, SPATS2L, SPTAN1, SQSTM1, SRI, SRP54, SRP68, SRP72, SRPK1, SRPRA, SRRM1, SRRT, SRSF10, SRSF11, SRSF2, SRSF3, SRSF6, SRSF7, SSR3, STAM, STAT3, STAU1, STAU2, STEAP3, STEAP4, STIP1, STK24, STMN2, STOML2, STRAP, STT3A, STUB1, STX10, SUCLA2, SULF2, SULT1A3, SUMO2, SUPT5H, SURF4, SYPL1, TAF15, TAGLN2, TASOR, TBC1D15, TBCE, TCERG1, TCOF1, TDRKH, TENM3, TEX10, TFG, TGFBR1, TGFBR2, TGOLN2, TIMM50, TIPRL, TJP1, TKT, TLR2, TMED4, TMEM132A, TMPRSS4, TMSB10, TMT1A, TNC, TNFRSF10B, TNFRSF21, TNPO1, TNPO3, TOM1, TOP2A, TP53I3, TPD52, TPD52L1, TPD52L2, TPI1, TPM2, TPM3, TRAPPC2B, TRAPPC2L, TRAPPC4, TRAPPC6B, TRAPPC9, TRIM29, TSLIG3A, TSPAN1, TSTD1, TTYH3, TUBA4A, TUBB2B, TUBB8, TUBG2, TXNDC5, TXNIP, TXNRD1, TXNRD2, TYRO3, U2AF2, U2SURP, UAP1, UBA1, UBAP2L, UBE2D2, UBE2V1, UBQLN1, UBR4, UBR5, UBTF, UBXN1, UCHL1, UCHL5, UGGT1, UGP2, UHRF1, UNC45A, UNC5B, UPF1, UQCR10, USO1, USP10, USP14, USP15, USP5, USP9X, UTP14A, UTS2, VAMP3, VCL, VDAC2, VDAC3, VIM, VKORC1, VPS28, VRK3, VSIR, WARS1, WRNIP1, WWOX, WWP1, XPNPEP1, XRN2, YME1L1, YWHAB, ZC3HAV1, ZNF207, ZNF326, ZW10
Column: mmc8.xlsx-Quantified_in_PMP_only-Unnamed_0

Paper: PMC7539533 (part 2 of 2)
